Paper: PMC3188802
Gene lists read by software from the paper's tables and supplementary files (Rummagene). Names were converted to human gene symbols, whatever the organism studied; row order is not kept.

Column: gb-2011-12-2-r20-S1.DOC-2-Anti-codon_1
Caption: The genome of D. purpureum strain DpAX**1**  Additional file 1Supplementary text, figures and tables. Supplementary text, figures and tables that include many details of the genome annotation  Click here for file
Genes (9): CAT, SERPINA1, GGT1, GUCY2C, SFXN1, TAT, MPG, TSHZ1, GAA

Column: gb-2011-12-2-r20-S1.DOC-2-Anti-codon_2
Genes (8): FBN2, ITGA2B, QPCT, UGT8, CGA, TBX1, AGT, AGA
